Paper: PMC6591452
Source: Rummagene, which extracts columns of genes from supplementary tables. Genes are given as human symbols even where the study used another organism, and not in the table's order.

Column: fphys-10-00764.nxml--Gene
Caption: (Table 6), as well as predicting the possible activation or deactivation of upstream regulators (**Table 7**)  Significant activated and inhibited upstream regulatorsACOX1MYOD1N-corCD44MAPK9CTNNB1IL6ERKNCOA2TGFB3CEBPAFOXO1PPARANFE2L2
Genes (15): AMPH, C7, CCK, CD24, CHAC1, CLEC19A, CSMD1, FMOD, GCH1, KCNIP2, MT4, PDK4, RAPGEF4, RPL3L, TNNI1

Column: fphys-10-00764.nxml--Upstream_regulator
Genes (12): ACOX1, CD44, CEBPA, CTNNB1, FOXO1, IL6, MAPK9, MYOD1, NCOA2, NFE2L2, PPARA, TGFB3
